Gene lists read by software from the paper's tables and supplementary files (Rummagene). Names were converted to human gene symbols, whatever the organism studied; row order is not kept.

Genes (28): ABCB5 ARL15 BDNF EDIL3 FAIM2 FOXP2 FTO GNPDA2 HOXB5 INSIG2 KCTD15 KIF2B LEPR MC4R NEGR1 NRXN3 OLFM4 PACS1 PRKCH QPCTL S1PR5 SDCCAG8 SEC16B SH2B1 TBCA TMEM18 TNNI3K ZPLD1
Column: v1.xml-Table_2-Gene_Name

Paper: PMC4673034
